Paper: PMC11702040
Source: Rummagene, which extracts columns of genes from supplementary tables. Genes are given as human symbols even where the study used another organism, and not in the table's order.

Column: 12967_2024_Article_6032.nxml-Table_2-Genes
Genes (5): METTL14 ACE2 LIN28A METTL3 GAPDH
